Paper: PMC9833537
Source: Rummagene, which extracts columns of genes from supplementary tables. Genes are given as human symbols even where the study used another organism, and not in the table's order.

Column: pone.0280331.s006.xlsx-Data_for_graph-Unnamed_11; pone.0280331.s005.xlsx-Data_for_graph-Unnamed_11
Caption: PCR data for Fig 3A–3C (2D).(XLSX)  Click here for additional data file
Genes (6): MMP16, MMP17, MMP14, MMP12, MMP24, MMP15

Column: pone.0280331.s009.xlsx-MYOC-Ct_target
Caption: PCR data for Fig 4 (3D).(XLSX)  Click here for additional data file
Genes (14): CD80, CLIC1, ATP5PF, MSH5, CENPX, F7, NDUFA2, F9, UBA7, F8, C6, C9, C7, ACKR2

Column: pone.0280331.s009.xlsx-MYOC-Ct_internal
Caption: PCR data for Fig 4 (3D).(XLSX)  Click here for additional data file
Genes (15): BAG6, GPANK1, MAB21L3, F2, C3, C4A, C2, F3, C6orf47, DIO3, PLEKHM1, F5, DIO2, C5, ARHGEF15
